Source: Rummagene, which extracts columns of genes from supplementary tables. Genes are given as human symbols even where the study used another organism, and not in the table's order.

Genes (146): ACTA2 ADGRF1 ADGRG2 ADM ADM2 AGR2 APOC1 ARRDC3 ARRDC4 ASNS ATF3 BHLHE40 BIRC3 BPIFB1 CACNG4 CCDC3 CCL1 CCL2 CCL20 CCL3 CCL4 CD180 CD34 CD4 CD48 CD83 CEBPD CFB CHAC1 CILP CSF1 CSF2 CSPG4 CXCL1 CXCL2 CXCL3 CXCL5 CXCL6 CXCL8 CYP1A1 CYP1B1 DDIT4 DMBT1 EGR1 ELFN2 EMCN EPHA3 EPHA4 F13A1 FBXO32 FFAR2 FGB FOS FOSB GCNT3 GLDC HILPDA HK2 HMGCS2 HMOX1 ICAM1 IL17RB IL1A IL1B IL23A IL24 IL6 IL7 IL7R IRAK2 ITGB7 ITM2A KYNU LAMP3 LAMP5 LDLRAD1 LEFTY1 LIF LZTS1 MGP MMP1 MMP12 MMP9 MS4A6A MT1F MT1X MT2A MTHFD2 NAMPT NCCRP1 NFAM1 NFKB2 NFKBIA NFKBIZ NXPH3 OSGIN1 OTOGL OXGR1 PAPPA PCK1 PDZK1 PI3 PLA2G4C PLCE1 PLCH2 PLIN2 PPP1R15A PPP1R3C PRODH PRSS2 PTAFR PTGS2 RELB RNASE6 S100A9 SAA1 SCGB3A1 SCN4B SDS SELE SERPINB4 SERPINB7 SERTM1 SLAMF7 SLC26A4 SLC2A1 SLC30A2 SLC6A14 SLC6A4 SLC7A11 SMAD9 SNPH SOCS1 SOD2 SPARCL1 SPRR2A SQSTM1 SYNDIG1L SYT16 TAMALIN TGFB3 TNFAIP2 TNFAIP3 TNFRSF9 TNFSF15 ZC3H12A
Column: Table_3.xlsx-BD-24h-DEGs_induced_by_BD_at_24h
Caption: revealed alterations in gene expression levels at both 6 and 24 h (Figure 2, **Supplementary Table 3**)  Click here for additional data file

Genes (303): A2M ABI3BP ACP3 ACTA2 ADAMTS9 ADGRF1 ADGRG2 ADM ADORA3 AK4 ALAS2 AMPD3 AMY2A ANKRD23 APCDD1 APOC1 AQP1 AQP7 AQP8 AQP9 ARAP1 ARHGEF10L ARRDC3 ARRDC4 BAALC BATF2 BATF3 BCL2A1 BHLHE40 BIRC3 C2CD4A C2CD4B C6 CA12 CA8 CALCB CCDC3 CCL2 CCL20 CCL22 CCL26 CCL28 CCL3 CCL4 CD163 CD180 CD274 CD300LB CD48 CD83 CEBPB CEBPD CELA3A CELA3B CHI3L2 CIMAP1B CIROZ CLEC4E CNN1 CNTNAP1 COL26A1 COL7A1 CP CPA4 CPVL CPXM1 CRH CSF1 CSF2 CSF3 CTSS CXCL1 CXCL2 CXCL3 CXCL5 CXCL6 CXCL8 CYP1A1 CYP1B1 CYP2C9 DDIT4 DEFB4A DENND2B DKK4 EBI3 EGR1 EIF4E1B ENHO EPHA3 EPHA4 EPS8L3 ERO1A ERP27 F13A1 FAM24B FBXO32 FEZ1 FFAR2 FGA FGB FGF1 FGL2 FHL5 FOSB FRK FRZB G0S2 GATM GBP2 GCNT3 GIMAP6 GK GP2 GPR84 GRAP2 HAVCR2 HILPDA HK2 HMGCS2 HPX HS3ST1 HSD11B1 HSPB6 HTRA1 IAPP ICAM1 ICAM4 IDO1 IER3 IER5 IGFBP1 IGFBP3 IL17C IL17RB IL18R1 IL1A IL1B IL1RN IL23A IL24 IL33 IL6 IL7 IL7R INHBA IRAG1 IRAK2 ITGB7 IZUMO4 JUNB KCNA2 KCNN2 KLKB1 KRT5 KRT6B KYNU LAMB3 LAMP3 LAMP5 LBP LDLRAD1 LEFTY1 LIF LIPC LSP1 LYN LZTS1 MAFF MAP3K8 MAP6D1 MAPK4 MEDAG MEP1B MFSD2A MGP MMP1 MMP10 MMP11 MMP12 MMP9 MS4A6A MSR1 MT1E MT1F MT1X MT2A NAGS NAMPT NCCRP1 NCOA7 NEDD4 NEURL3 NFKB2 NFKBIA NFKBIZ NNMT NPAS4 NSG2 OLFML3 ORM1 OTOGL OXGR1 OXTR PAPPA PCK1 PDZK1 PI15 PI3 PIM2 PLA2G4C PLAU PLCE1 PLCH2 PLIN2 PLPPR4 PLPPR5 PLVAP PNLIPRP1 PNLIPRP2 PPP1R14D PRSS2 PTAFR PTGER2 PTGES PTGS2 PYROXD2 QPRT RARRES1 REG3G RELB RHBDF2 RHCG RNASE6 RND1 RNF144B S100A8 S100A9 S100B SAA1 SAA2 SCN4B SDS SERPINB3 SERPINB4 SERPINB7 SERTM1 SFR1 SLAMF7 SLC15A2 SLC19A3 SLC26A4 SLC2A1 SLC2A3 SLC30A2 SLC37A2 SLC39A14 SLC5A5 SLC6A14 SLC6A4 SLC7A11 SLC7A5 SLCO2A1 SLCO4A1 SNCAIP SNPH SOCS1 SOCS3 SOD2 SPOCK2 SPRR2A SQSTM1 STC2 STEAP1 STEAP4 STX11 SYNDIG1L SYT16 TAMALIN TAT TGM2 TH THBS1 TIFA TIPARP TMEM130 TMEM154 TMEM163 TNC TNFAIP2 TNFAIP3 TNFRSF11B TNFRSF18 TNFSF15 TREM1 TSLP UPB1 VIL1 VNN1 VNN2 WARS1 ZC3H12A ZG16B ZPLD1
Column: Table_3.xlsx-EC-24h-DEGs_induced_by_EC_at_24h
Caption: revealed alterations in gene expression levels at both 6 and 24 h (Figure 2, **Supplementary Table 3**)  Click here for additional data file

Genes (218): ACTA2 ADGRG2 ADM ADORA3 AK4 AMPD3 ANKRD23 ANO9 AQP9 ARAP1 ARHGEF10L ARRDC3 ARRDC4 ATF3 ATP1B2 BAALC BATF2 BATF3 BBC3 BHLHE40 BIRC3 C2CD4A C2CD4B CA8 CALCB CCL2 CCL20 CCL3 CCL4 CD163 CD180 CD274 CD48 CD83 CEBPD CIMAP1B CNTNAP1 CP CPXM1 CSF1 CSF1R CSF2 CSF3 CTSS CXCL1 CXCL2 CXCL3 CXCL5 CXCL6 CXCL8 CYP1A1 CYP1B1 DDIT4 DENND2B DNAJB1 DNTT EBI3 EFCAB3 EGR1 ELF3 ELFN2 EPHA4 ERO1A F13A1 FBXO32 FEZ1 FFAR2 FGB FGF1 FOS FOSB FTH1 G0S2 GABRP GAD1 GBP2 HAMP HILPDA HK2 HMGCS2 HMOX1 HPX HS3ST1 HSD11B1 HSPA6 IAPP ICAM1 ICAM4 ICOSLG IER3 IER5 IGFBP3 IL17C IL17RB IL1A IL1B IL1RN IL23A IL24 IL33 IL6 IL7 IL7R INHBA IQSEC3 IRAK2 IRF1 ITGB7 IZUMO4 JAK3 JUNB KCNA2 KCNN3 LBP LDLRAD1 LGI2 LIF LRP4 LRRC10B LSP1 LYN MAFF MAP3K8 MFSD2A MGP MMP1 MMP10 MMP12 MMP9 MS4A6A MT1E MT1F MT1X MT2A NAALAD2 NAMPT NCCRP1 NCOA7 NDRG4 NEDD4 NEURL3 NFAM1 NFKB2 NFKBIA NFKBIZ NPAS4 NSG2 OPCML OSGIN1 OTOGL OXGR1 OXTR PAPPA PCK1 PDE10A PDK1 PDZK1 PFKFB4 PIM2 PIM3 PLA2G4C PLAAT4 PLCE1 PLCH2 PLEKHG3 PLIN2 PLPPR4 PPP1R15A PPP1R3C PRODH PRSS2 PTAFR PTGS2 RELB RHBDF2 RNASE6 RND1 S100A8 S100A9 SAA1 SELE SERPINB7 SERTM1 SLAMF7 SLC26A4 SLC2A1 SLC2A3 SLC2A6 SLC30A2 SLC37A2 SLC39A14 SLC5A5 SLC6A14 SLC6A4 SLC7A11 SNPH SOCS1 SOD2 SPRR2A SQSTM1 STX11 SYNDIG1L SYT16 TAAR1 TAMALIN TAT TIFA TMEM119 TMEM163 TNFAIP2 TNFAIP3 TNFRSF9 TNFSF15 TRPM5 TSLP VNN1 WNT16 ZC3H12A
Column: Table_3.xlsx-RG-24h-DEGs_induced_by_RG_at_24h
Caption: revealed alterations in gene expression levels at both 6 and 24 h (Figure 2, **Supplementary Table 3**)  Click here for additional data file

Genes (748): A2M A4GALT ABAT ABCC4 ABCC8 ABI3BP ACADL ACE ACP3 ACRBP ACSL4 ACSM1 ACTA2 ADAMTS1 ADAMTS9 ADAMTSL1 ADCY1 ADCY2 ADCYAP1 ADGRF1 ADGRG2 ADGRG5 ADM ADORA3 ADRA2A ADRA2C AK5 AKAP7 AKR1B1 AKR1C1 AKR1C2 AKR7A3 ALAS2 ALB ALKAL2 ALPK1 AMBN AMPD3 AMY2A ANKRD1 ANKRD23 ANO1 ANPEP ANXA1 ANXA9 APBB2 APCDD1 APOBEC2 APOC1 AQP1 AQP7 AQP8 AQP9 ARAP1 ARHGAP26 ARHGEF10L ARHGEF4 ARL4D ARRDC3 ARRDC4 ASB16 ASB9 ASCL1 ASCL2 ASPN ATP10B ATP1B1 ATP1B2 BAALC BAAT BAIAP2L2 BANK1 BATF2 BATF3 BBLN BCL2A1 BCL6 BDKRB1 BDKRB2 BEST1 BIRC3 BMP2 BMP5 BMPER BOC C11orf96 C1QTNF1 C1R C1S C2CD4A C2CD4B C3orf18 C4BPA C6 C6orf58 C8B CA12 CA5B CA8 CA9 CACHD1 CACNG4 CALY CAPN6 CARHSP1 CARTPT CASP4 CASP5 CASR CC2D2A CCDC3 CCDC88B CCL2 CCL20 CCL22 CCL26 CCL28 CCL3 CCL4 CCL5 CCL7 CCL8 CCN1 CCN2 CD109 CD180 CD274 CD40 CD48 CD5 CD6 CD8B CDC42EP5 CDC42SE2 CDCA7L CDH17 CDKL2 CDKN1A CEACAM7 CEBPB CEBPD CEL CELA3A CELA3B CEMIP CES3 CFAP107 CFB CFC1B CFLAR CHI3L2 CHODL CHRM4 CILP CIMAP1B CIROZ CLDN6 CLEC4E CLIC5 CLPS CLSTN2 CNMD CNTN4 COL13A1 COL22A1 COL26A1 COL7A1 COXFA4L3 CP CPA1 CPA2 CPA4 CPVL CPXM1 CRH CRP CRTAC1 CRYBA2 CRYGD CSF1 CSF2 CSF3 CTRB1 CTRB2 CTRC CTSC CTSS CXCL1 CXCL2 CXCL3 CXCL5 CXCL6 CXCL8 CYB561D2 CYP27B1 CYP2C9 CYP4F11 CYP4F12 CYS1 DACT2 DAPP1 DBP DCDC1 DCLK3 DDIT4 DDIT4L DEFB4A DEFB4B DENND2B DENND2D DKK4 DMBT1 DNAI1 DNAJC12 DNAJC22 DNTT DPYSL3 DRAM1 DUOX2 DUOXA2 EBI3 EDN3 EDNRB EHD1 EIF4E1B ELF3 EMILIN2 ENHO ENKUR ENPEP ENPP1 ENTPD2 ENTPD3 ENTREP2 EPAS1 EPHA3 EPHA4 EPS8L3 ERO1A ERP27 EXOC3L2 EXOC3L4 F11 F13A1 FABP4 FAM135B FAM171A2 FAM24B FBXO32 FCAMR FCRLA FEZ1 FFAR2 FFAR3 FGA FGB FGF1 FGF18 FGF19 FGF2 FGFBP1 FGG FHL5 FLRT3 FNDC10 FOXS1 FRK FRMD3 FRMPD4 FRZB FSD1L FSTL1 FTCD FTH1 G0S2 G6PC2 GABRP GAD1 GADD45G GAL GAMT GAP43 GATM GBP1 GBP2 GCGR GCNT3 GFPT2 GGT6 GJA3 GJB2 GK GLP2R GLRX GNA15 GNG7 GP2 GPR148 GPSM1 GPX2 GRAP2 GSTA1 GSTA2 GSTM2 H2BC5 HADH HAGHL HAO1 HAS1 HAS2 HAVCR1 HCN4 HDGF HEXIM2 HGD HIF1A HIGD1B HILPDA HMGCS2 HMOX1 HPGD HPN HPS3 HPX HRH1 HS3ST1 HSD11B1 HSPB6 HTR3A IAPP ICAM1 ICAM4 ICOSLG ID1 ID2 IDO1 IER3 IER5 IFIT1 IGFBP1 IGFBP3 IGSF21 IKBKE IL11 IL17C IL17RB IL17RE IL18 IL18BP IL18R1 IL1A IL1B IL23A IL24 IL33 IL6 IL7 IL7R INHBA IQSEC3 IRAG1 IRAK2 IRAK3 IRF1 ITGA10 ITGA7 ITGB3 ITGB4 ITIH4 IZUMO4 JAK1 JAK3 JUNB KCNA2 KCNF1 KCNG3 KCNJ15 KCNK12 KCNK16 KCNK9 KCNN2 KCNN3 KCNQ3 KHK KISS1R KIT KLHL13 KLKB1 KMO KRT17 KRT5 KRT6B KY KYNU LACC1 LAMB3 LAMC2 LAMP3 LAMP5 LBP LCN2 LDLRAD1 LEFTY1 LGI2 LGI3 LIF LIMD2 LIMS2 LIPC LIPG LIPH LMO2 LRP4 LRP8 LRRC10B LRRC2 LRRC20 LRRC32 LSP1 LY6H LY96 LYN LZTS1 MAB21L4 MAFA MAFB MAFF MAP2K6 MAP3K8 MAP6D1 MAPK4 MAT1A MCHR1 MEDAG MEGF6 MEP1B METRN MFSD2A MGP MID1 MIOX MMP1 MMP10 MMP11 MMP12 MMP16 MMP28 MMP9 MS4A6A MT1E MT1F MT1M MT1X MT2A MTNR1A MUC6 MYO1B NAALAD2 NAGS NAMPT NCCRP1 NCOA7 NDP NECAB2 NEDD4 NEURL3 NFKB1 NFKB2 NFKBIA NFKBIZ NIM1K NIPAL4 NKX2-3 NKX6-1 NNMT NOS2 NPAS4 NPPB NPR1 NPTX2 NR0B2 NRSN1 NSG1 NSG2 NTHL1 NUPR2 OLFML2A OLFML3 OPN3 ORM1 ORM2 OSMR OTOGL OVGP1 OXGR1 OXTR PAPPA PAPPA2 PAPSS2 PARVB PDE1A PDE8B PDGFRA PDGFRL PDLIM2 PDLIM3 PDPN PDZD2 PDZK1 PDZK1IP1 PEA15 PFKFB2 PGLYRP4 PGM2L1 PI15 PI3 PID1 PIGR PIK3AP1 PIM2 PLA2G4C PLAU PLCE1 PLCG2 PLCH2 PLOD2 PLPPR4 PLPPR5 PLSCR1 PLVAP PMAIP1 PNLIPRP1 PNLIPRP2 PODXL2 POU2F2 POU6F2 PPP1R14A PPP1R14D PPP2R2B PPP2R5B PRDX1 PRG4 PROM1 PRRG4 PRSS1 PRSS2 PTAFR PTF1A PTGDR2 PTGES PTGS2 PTPRB PYROXD2 RAB3A RAC2 RAC3 RARRES1 RASGEF1A RASGRF1 RBBP8 RBP4 RBPMS RDH10 REEP2 REEP6 REG1B REG3G RELB RGS14 RHBDF2 RHBDL1 RHCG RND1 RNF144B RNF224 RNF24 ROBO2 RRAD RRAS RXRG S100A9 S100B SAA1 SAA2 SARDH SBNO2 SCD5 SCN4B SCN7A SCRT1 SCUBE2 SDK2 SELE SEMA4B SERPINB2 SERPINB3 SERPINB4 SERPINB7 SERPINB9 SERPINI2 SERTM1 SEZ6 SFR1 SFRP2 SFRP5 SGCD SGK1 SGSM1 SH3BP1 SH3GL3 SHISAL2B SLAMF8 SLC14A1 SLC16A3 SLC19A3 SLC22A3 SLC22A4 SLC24A2 SLC25A34 SLC26A4 SLC27A5 SLC2A6 SLC30A2 SLC34A2 SLC35D3 SLC39A14 SLC40A1 SLC45A3 SLC5A5 SLC5A8 SLC6A14 SLC6A19 SLC6A4 SLC7A11 SLC7A5 SLC7A7 SLC7A8 SLC8A1 SLC9A3 SLCO2A1 SLCO4A1 SLCO5A1 SLPI SMARCD3 SMO SNCAIP SNPH SOAT2 SOCS1 SOCS2 SOCS3 SOD2 SP6 SPIDR SPINK4 SPRR2A SPTSSB SPX SQOR SRD5A3 STC1 STEAP1 STEAP4 STIM2 STK32B STMN4 STS STX11 SUSD2 SYNDIG1L SYT16 TAAR1 TACR1 TAGLN TAMALIN TAT TCEA3 TDO2 TFPI TFPI2 TFRC TGM2 TH THBS1 TIMP3 TLE6 TLL2 TMC5 TMCC3 TMEM130 TMEM132A TMEM132B TMEM145 TMEM154 TMEM163 TMEM236 TMEM45B TMEM8B TMT1A TNC TNFAIP2 TNFAIP3 TNFAIP6 TNFRSF11B TNFRSF18 TNFSF14 TNFSF15 TNFSF18 TNFSF4 TNIP1 TOGARAM2 TPBGL TREM1 TRERF1 TRIM36 TRIM46 TSC22D1 TSLP TSPAN8 TTC9 TTYH1 TUBA8 TYMP TYRP1 UBD UCN2 UPB1 USP18 USP43 VEGFC VIL1 VIP VNN1 VNN2 WARS1 WFDC2 WFS1 WNT5A WNT6 WSCD2 WTAP ZC2HC1C ZC3H12A ZDHHC11 ZFAT ZG16B ZP1 ZPLD1
Column: Table_3.xlsx-IL1B-24h-DEGs_induced_by_IL-1B_at_24h
Caption: revealed alterations in gene expression levels at both 6 and 24 h (Figure 2, **Supplementary Table 3**)  Click here for additional data file

Genes (85): ACTA2 ADGRG2 ADM ARRDC3 ARRDC4 BIRC3 CCL2 CCL20 CCL3 CCL4 CD180 CD48 CEBPD CSF1 CSF2 CXCL1 CXCL2 CXCL3 CXCL5 CXCL6 CXCL8 DDIT4 EPHA4 F13A1 FBXO32 FFAR2 FGB HILPDA HMGCS2 ICAM1 IL17RB IL1A IL1B IL23A IL24 IL6 IL7 IL7R IRAK2 LDLRAD1 LIF MGP MMP1 MMP12 MMP9 MS4A6A MT1F MT1X MT2A NAMPT NCCRP1 NFKB2 NFKBIA NFKBIZ OTOGL OXGR1 PAPPA PDZK1 PLA2G4C PLCE1 PLCH2 PRSS2 PTAFR PTGS2 RELB S100A9 SAA1 SERPINB7 SERTM1 SLC26A4 SLC30A2 SLC6A14 SLC6A4 SLC7A11 SNPH SOCS1 SOD2 SPRR2A SYNDIG1L SYT16 TAMALIN TNFAIP2 TNFAIP3 TNFSF15 ZC3H12A
Column: Table_3.xlsx-DEGs_shared_by_all_groups_24-DEGs_shared_by_all_groups_at_24h
Caption: revealed alterations in gene expression levels at both 6 and 24 h (Figure 2, **Supplementary Table 3**)  Click here for additional data file

Genes (60): ADM2 ASNS BIRC3 CCL2 CCL20 CCL3 CCL4 CD83 CEBPD CHAC1 CSF1 CSF2 CXCL1 CXCL2 CXCL3 CXCL5 CXCL6 CXCL8 CYP1A1 CYP1B1 FFAR2 FGB GCNT3 ICAM1 IL17RB IL1A IL1B IL23A IL6 IL7 IL7R IRAK2 KYNU LAMP3 LIF MMP1 MTHFD2 NAMPT NCCRP1 NFAM1 NFKB2 NFKBIA PLA2G4C PTAFR PTGS2 RELB SELE SLAMF7 SLC30A2 SLC6A14 SLC7A11 SNPH SOCS1 SOD2 TAMALIN TNFAIP2 TNFAIP3 TNFRSF9 TNFSF15 ZC3H12A
Column: Table_5.xlsx-BD_shared_UP-Upregulated_genes_shared_by_BD_at_both_6_and_24h
Caption: 12, 39, 29, and 163 genes at both 6 and 24 h (Figure 4A, **Supplementary Table 5**)  Click here for additional data file

Genes (12): EPHA4 LEFTY1 MS4A6A NXPH3 OXGR1 PCK1 PLCE1 PRSS2 SERTM1 SMAD9 SYNDIG1L TGFB3
Column: Table_5.xlsx-BD_shared_Down-Downregulated_genes_shared_by_BD_at_both_6_and_24h
Caption: 12, 39, 29, and 163 genes at both 6 and 24 h (Figure 4A, **Supplementary Table 5**)  Click here for additional data file

Genes (164): ACKR2 ADAMTS9 ADM AMPD3 AQP9 ARAP1 ARHGEF10L ARRDC3 BAALC BATF2 BATF3 BCL2A1 BIRC3 C2CD4A C2CD4B CA8 CCL2 CCL20 CCL22 CCL3 CCL4 CD274 CD48 CD83 CEBPD CLEC4E CNTNAP1 CPXM1 CSF1 CSF2 CSF3 CXCL1 CXCL2 CXCL3 CXCL5 CXCL6 CXCL8 CYP1A1 CYP1B1 CYP2C9 DDIT4 DENND2B EBI3 EPS8L3 FEZ1 FFAR2 FGA FGB FRK G0S2 GBP2 GCNT3 GK GRAP2 HILPDA HPX HS3ST1 HSD11B1 ICAM1 ICAM4 IDO1 IER3 IER5 IL17C IL17RB IL18R1 IL1A IL1B IL1RN IL23A IL24 IL33 IL6 IL7 IL7R INHBA IRAK2 JUNB KCNA2 KCNN2 KRT6B KYNU LAMB3 LAMP3 LBP LIF LYN MAFF MAP3K8 MAPK4 MEDAG MFSD2A MMP1 MMP10 MMP12 MMP9 NAMPT NCCRP1 NCOA7 NEDD4 NEURL3 NFKB2 NFKBIA NFKBIZ NNMT OXTR PAPPA PI15 PI3 PIM2 PLA2G4C PLAU PTAFR PTGES PTGS2 RELB RHBDF2 RHCG RND1 RNF144B S100A9 SAA1 SAA2 SERPINB3 SERPINB4 SERPINB7 SFR1 SLAMF7 SLC19A3 SLC26A4 SLC30A2 SLC39A14 SLC5A5 SLC6A14 SLC7A11 SLC7A5 SLCO4A1 SNCAIP SNPH SOCS1 SOCS3 SOD2 SPRR2A SQSTM1 STEAP1 STEAP4 STX11 TAMALIN TAT TGM2 TIFA TMEM154 TMEM163 TNC TNFAIP2 TNFAIP3 TNFRSF11B TNFRSF18 TNFSF15 TREM1 TSLP VNN1 WARS1 ZC3H12A
Column: Table_5.xlsx-EC_shared_UP-Upregulated_genes_shared_by_EC_at_both_6_and_24h
Caption: 12, 39, 29, and 163 genes at both 6 and 24 h (Figure 4A, **Supplementary Table 5**)  Click here for additional data file

Genes (38): ADGRG2 APCDD1 AQP1 ARRDC4 CCDC3 CD163 CD180 CD300LB CPA4 CRH EPHA3 EPHA4 F13A1 FGL2 FHL5 GATM GIMAP6 HAVCR2 HMGCS2 IRAG1 ITGB7 LEFTY1 LSP1 MS4A6A MSR1 NAGS OXGR1 PCK1 PLCE1 PRSS2 PYROXD2 RNASE6 SLC37A2 SLC6A4 SLCO2A1 SYT16 TMEM130 UPB1
Column: Table_5.xlsx-EC_shared_Down-Downregulated_genes_shared_by_EC_at_both_6_and_24h
Caption: 12, 39, 29, and 163 genes at both 6 and 24 h (Figure 4A, **Supplementary Table 5**)  Click here for additional data file

Genes (119): ADM AMPD3 ANO9 ARAP1 ARHGEF10L ARRDC3 ATF3 BAALC BATF2 BATF3 BBC3 BIRC3 C2CD4A C2CD4B CA8 CCL2 CCL20 CCL3 CCL4 CD274 CD48 CD83 CEBPD CNTNAP1 CSF1 CSF2 CSF3 CXCL1 CXCL2 CXCL3 CXCL5 CXCL6 CXCL8 CYP1A1 CYP1B1 DENND2B EBI3 ELF3 FEZ1 FFAR2 FGB G0S2 GBP2 HAMP HILPDA HS3ST1 ICAM1 ICAM4 IER3 IER5 IL17C IL17RB IL1A IL1B IL1RN IL23A IL6 IL7 IL7R INHBA IRAK2 IRF1 JAK3 JUNB KCNA2 KCNN3 LIF LYN MAFF MAP3K8 MFSD2A MMP1 MMP10 NAMPT NCCRP1 NCOA7 NEDD4 NEURL3 NFAM1 NFKB2 NFKBIA NFKBIZ OXTR PIM2 PIM3 PLA2G4C PLAAT4 PLEKHG3 PTAFR PTGS2 RELB RHBDF2 RND1 SELE SLAMF7 SLC26A4 SLC2A6 SLC30A2 SLC39A14 SLC5A5 SLC6A14 SLC7A11 SNPH SOCS1 SOD2 SPRR2A SQSTM1 STX11 TAAR1 TAMALIN TAT TIFA TMEM163 TNFAIP2 TNFAIP3 TNFRSF9 TNFSF15 TSLP ZC3H12A
Column: Table_5.xlsx-RG_shared_UP-Upregulated_genes_shared_by_RG_at_both_6_and_24h
Caption: 12, 39, 29, and 163 genes at both 6 and 24 h (Figure 4A, **Supplementary Table 5**)  Click here for additional data file

Genes (28): ADGRG2 ADORA3 ARRDC4 CD163 CD180 CSF1R ELFN2 EPHA4 FGF1 HMGCS2 IQSEC3 ITGB7 LGI2 LRRC10B LSP1 MS4A6A OXGR1 PCK1 PDE10A PLCE1 PRSS2 RNASE6 SERTM1 SLC37A2 SLC6A4 SYNDIG1L SYT16 WNT16
Column: Table_5.xlsx-RG_shared_Down-Downregulated_genes_shared_by_RG_at_both_6_and_24h
Caption: 12, 39, 29, and 163 genes at both 6 and 24 h (Figure 4A, **Supplementary Table 5**)  Click here for additional data file

Genes (322): A4GALT ABCC4 ACKR2 ACP3 ACSL4 ADAMTS1 ADAMTS9 ADCYAP1 ADM ALKAL2 ALPK1 AMBN AMPD3 AQP9 ARAP1 ARHGAP26 ARHGEF10L ARRDC3 ATP1B1 BAALC BATF2 BATF3 BCL2A1 BCL6 BDKRB1 BDKRB2 BIRC3 BMP2 BMP5 BOC C11orf96 C1QTNF1 C2CD4A C2CD4B C6orf58 C8B CA5B CA8 CASP4 CASP5 CCL2 CCL20 CCL22 CCL28 CCL3 CCL4 CCL5 CCL7 CCL8 CD274 CD40 CD48 CDC42EP5 CDC42SE2 CDKN1A CEBPB CEBPD CEMIP CFLAR CHI3L2 CLEC4E CLIC5 COL7A1 CP CPXM1 CSF1 CSF2 CSF3 CTSS CXCL1 CXCL2 CXCL3 CXCL5 CXCL6 CXCL8 CYB561D2 CYP2C9 DAPP1 DCLK3 DDIT4 DENND2B DMBT1 DNAJC12 DNTT DPYSL3 DRAM1 EBI3 EDNRB EHD1 ELF3 ENKUR ENPP1 EPAS1 EPS8L3 ERO1A EXOC3L4 F11 FBXO32 FCAMR FEZ1 FFAR2 FGA FGB FGF2 FLRT3 FRK FSD1L FSTL1 G0S2 GADD45G GBP1 GBP2 GCNT3 GFPT2 GJB2 GK GLRX GNA15 GRAP2 HAS1 HAS2 HAVCR1 HDGF HIF1A HILPDA HPX HRH1 HS3ST1 HSD11B1 ICAM1 ICAM4 IDO1 IER3 IER5 IGFBP3 IKBKE IL11 IL17C IL17RB IL18BP IL18R1 IL1A IL1B IL23A IL24 IL33 IL6 IL7 IL7R INHBA IRAK2 IRAK3 IRF1 IZUMO4 JAK1 JAK3 JUNB KCNA2 KCNN2 KCNN3 KCNQ3 KMO KRT6B KYNU LACC1 LAMB3 LAMC2 LAMP3 LBP LIF LIMD2 LIPG LMO2 LYN MAFF MAP3K8 MAP6D1 MAPK4 MCHR1 MEDAG MFSD2A MID1 MMP1 MMP10 MMP12 MMP16 MMP9 MT1E MT1X MT2A MYO1B NAMPT NCCRP1 NCOA7 NEDD4 NEURL3 NFKB1 NFKB2 NFKBIA NFKBIZ NIPAL4 NNMT NOS2 OPN3 ORM1 OSMR OVGP1 OXTR PAPPA PDPN PEA15 PGM2L1 PI15 PI3 PID1 PIGR PIK3AP1 PIM2 PLA2G4C PLAU PLOD2 PLSCR1 PMAIP1 POU2F2 PPP2R2B PPP2R5B PRG4 PRRG4 PTAFR PTGES PTGS2 RAC2 RARRES1 RBBP8 RBPMS RDH10 RELB RHBDF2 RHCG RND1 RNF144B RNF24 S100A9 SAA1 SAA2 SBNO2 SCN7A SCUBE2 SELE SEMA4B SERPINB3 SERPINB4 SERPINB7 SERPINB9 SFR1 SGK1 SLC16A3 SLC19A3 SLC24A2 SLC26A4 SLC2A6 SLC30A2 SLC39A14 SLC40A1 SLC5A5 SLC5A8 SLC6A14 SLC7A11 SLCO4A1 SLCO5A1 SNCAIP SNPH SOAT2 SOCS1 SOCS2 SOCS3 SOD2 SP6 SPRR2A SPX SQOR STC1 STEAP1 STEAP4 STIM2 STMN4 STX11 TAAR1 TAMALIN TAT TDO2 TFPI2 TGM2 TLL2 TMEM154 TMEM163 TNC TNFAIP2 TNFAIP3 TNFAIP6 TNFRSF11B TNFRSF18 TNFSF15 TNFSF18 TNIP1 TPBGL TREM1 TRERF1 TRIM36 TSC22D1 TSLP TYMP UBD USP43 VNN1 VNN2 WARS1 WNT5A WTAP ZC2HC1C ZC3H12A ZG16B
Column: Table_5.xlsx-IL1B_shared_UP-Upregulated_genes_shared_by_IL-1B_at_both_6_and_24h
Caption: 12, 39, 29, and 163 genes at both 6 and 24 h (Figure 4A, **Supplementary Table 5**)  Click here for additional data file

Genes (159): ABAT ACADL ACTA2 ADAMTSL1 ADGRG2 ADGRG5 ADORA3 ADRA2A ADRA2C AK5 AKAP7 AKR7A3 ANKRD1 ANKRD23 ANPEP ANXA9 APCDD1 AQP1 AQP7 AQP8 ARRDC4 ASB16 ASB9 ASCL2 BAAT C6 CACNG4 CASR CCDC3 CCN2 CD180 CD5 CD6 CDCA7L CDKL2 CFAP107 CHODL CIROZ CLDN6 CNTN4 COL26A1 CPA4 CRH CYS1 DACT2 DBP EDN3 EIF4E1B ENHO EPHA3 EPHA4 ERP27 F13A1 FABP4 FAM135B FAM171A2 FGF1 FGF19 FHL5 FNDC10 FOXS1 G6PC2 GABRP GATM GGT6 GJA3 GP2 GPR148 GPSM1 GSTA1 GSTA2 HCN4 HEXIM2 HMGCS2 HTR3A IGSF21 IL17RE IQSEC3 IRAG1 ITGB4 KCNF1 KCNJ15 KCNK16 KHK KLHL13 KRT5 KY LDLRAD1 LEFTY1 LGI2 LGI3 LRRC10B LRRC2 LRRC20 MAB21L4 MAFA MAFB MAP2K6 MAT1A MEP1B MMP11 MMP28 MS4A6A NAGS NKX2-3 NPTX2 NR0B2 NTHL1 OLFML2A OTOGL OXGR1 PDLIM2 PDZK1 PLCE1 PNLIPRP2 POU6F2 PPP1R14A PRSS2 PTF1A PTGDR2 PYROXD2 RAB3A RASGRF1 REEP6 RHBDL1 ROBO2 RXRG SARDH SCRT1 SERTM1 SFRP5 SGSM1 SHISAL2B SLC14A1 SLC22A3 SLC25A34 SLC6A19 SLC6A4 SLC8A1 SMIM10L2A SPTSSB STK32B SYNDIG1L SYT16 TCEA3 THBS1 TMCC3 TMEM130 TMEM236 TMT1A TOGARAM2 TRIM46 TTYH1 UPB1 USP18 VIL1 WFS1 ZFAT ZPLD1
Column: Table_5.xlsx-IL1B_shared_Down-Downregulated_genes_shared_by_IL-1B_at_both_6_and_24h
Caption: 12, 39, 29, and 163 genes at both 6 and 24 h (Figure 4A, **Supplementary Table 5**)  Click here for additional data file

Paper: PMC6857727 (part 2 of 2)
